Paper: PMC2820517 (part 2 of 2)
Source: Rummagene, which extracts columns of genes from supplementary tables. Genes are given as human symbols even where the study used another organism, and not in the table's order.

Column: pcbi.1000671.s008.txt--KIAA0284
Caption: DBNs consisted of 1125 and 1290 inter-slice links (listed in Supplementary Tables S3 and **S4**)  Inferred inter-slice causal links in the fed blood Dynamic Bayesian network.(0.02 MB TXT)  Click here for additional data file
Genes (954): IFIT3 NPTXR DTWD2 SCAMP5 APOBEC3C P2RY14 CHRNA7 CDHR2 TUBB2A PDK4 PAPSS1 PAQR4 LRG1 C1orf105 KRT6A ABTB2 MARCO CCN2 CR2 CYP1B1 HPCAL4 FCGBP TRIB3 FAAP20 HOXB2 DQX1 ADAM17 SRRM1 PSAT1 RNF207 SLC18A1 PCDHGA7 MYCBPAP PTGDS ZNF471 SERINC2 NRG1 ZNF697 CFAP45 SLC25A29 PDGFB PATJ KCNE3 CLTCL1 GSG1L POLI HDAC4 RIPK4 MYH11 CASP8 CPNE2 LRRK2 INSC BOK TFF3 DSEL PPM1H IFI27 SORCS3 CLEC12A ETV7 CCL4 PLPP2 TMEM164 ADGRA2 HEY1 ME1 RNASE2 DNM1 NLRP3 HRH4 XKR6 BCOR TMEM63C HDGFL1 RAD21 CISD1 CAPS ACER3 RNF2 PCGF3 GSTM3 KRT16 PFN2 TMEM100 CNTN1 SMPD3 OTOR SIGLEC12 LGSN H2AC18 COLEC12 ARMC9 TSPAN2 PDX1 FAM167A IRX5 CHN1 HELZ TKTL1 SLC25A41 UBE2E3 ZNF366 PFKFB1 C9orf72 UPK3A FSCN3 CXCL5 MNDA B3GALNT2 COL9A3 SPP1 PRSS27 MAP3K19 EDN1 TNFRSF10C MUC20 SLC35D3 ANO6 CCNL1 STXBP1 EPPK1 GPC1 HDAC9 JRK PHLDA1 SYNPO EFHB STAT3 PDE1A MUC1 EMP1 PTPRN2 PPFIBP2 H2AX KRT78 BEX4 MMP12 CRISP3 CHST7 FADS2 ORM1 RHOXF2 NPM2 PLK2 ZCCHC24 RAD51B ASF1B PTCRA DNAJB6 ST8SIA2 KCNMB4 RPL28 CHST2 ZNF649 TCEA1 BLOC1S2 ZDHHC11 PMAIP1 ITGB3BP CHST13 ZFP57 SMDT1 NT5C2 MRPS18C ABCC4 TRIM9 XRCC1 GJA4 PIGX LRRC37A NUP58 VPREB1 PLXNC1 PAGE5 HLX FANK1 DEFA1 ANK3 SAA4 PCDH17 TBC1D16 ZC2HC1A INSR GRB14 EPHA4 HOXA3 TMEM45B GOLGA8A DIPK1B SCARA3 SFRP5 KIF16B KBTBD7 NTN4 TRIP11 KCNAB1 ZNF236 RPL35A ULBP2 C2CD3 IRAK3 DYNC2H1 MSH2 SLC35A3 PICALM GSN BMX PPP1R2 PZP CAV2 CBFB OSBPL6 OLAH CBR3 SH3PXD2B COL5A3 TREM2 GEM ZCCHC2 ADRB1 LRP6 HLA-DRA RNF112 WNT5A SPAG11B S100P CLEC12B CITED1 PIK3R3 KLF12 SEMA4F SOCS4 TRIM25 ZNF333 SBF1 HSD11B1 KATNAL2 HPGD DENND2D RPH3A CLDN12 FUT9 MYO5C P2RX5 SPX AP1S2 GCNT2 PCDHGC4 SLC29A1 ACVRL1 SIX6 SNX22 RASD1 TBPL1 FBN2 SRSF6 ST6GALNAC1 AKAP9 LILRA5 OTUD7B ZNF239 VSIG4 SLC22A17 ICOSLG TRIM59 DNHD1 FXYD6 COG7 SPRTN SH2D1A ID1 IL31RA ITM2C TMOD1 EDNRB SVIL DSC1 NRAP CLEC7A WASF1 CD68 ZNF493 AOC2 CD72 WDR41 CCN5 FAR1 C1orf87 PRTFDC1 SPATS1 SH3BGRL HTRA3 KBTBD3 NXN LRRC39 TAFA2 LOC102724197 SRXN1 ANGPT1 PILRB CRYM NOL9 WHRN TGFB1 QRSL1 BPIFB3 DLL4 MAGEA12 PMP22 ZNF701 CGNL1 SLC7A3 G0S2 GPM6B CES1 PM20D1 NAPRT HBEGF SORT1 MYADM SLC8A1 ASCL5 PHLDA3 ARMC12 UGGT2 LPL JUP FAM3B CLEC11A GNRHR LY96 NAP1L3 MYB GFOD1 LGALS2 CTTN ACSM5 CHST10 MGST1 FA2H SNED1 GPR135 ENC1 UNC5B MDGA1 FGF13 LDB2 LEPR ZP3 ZKSCAN7 ZNF514 TMEM51 CHI3L2 KIR2DL1 LIMK2 COL23A1 PCDH8 RFNG CASQ1 USF1 VPS4B MYEF2 GLYATL2 CASP5 ZNF462 APOBEC2 DRD5 STMN1 CHGB S1PR3 CNTNAP3 HRNR RFX7 PHC2 ARFIP1 FRMD6 CD83 VXN CENPK NEGR1 CXCL10 ACAD10 FOS TLR2 TUBB6 LCE3A ZC2HC1C PCDHGC5 TAFA1 LDLR RBM14 CARD14 FEV DDIAS FAM20A VNN1 CENPQ IQSEC3 TGM1 MYH1 PRCD RASSF5 PKD2L1 COL4A1 PRM1 SPON2 CXCR5 TNFAIP6 IL18RAP BAIAP2 SAMD3 DCAF13 KIF7 SP5 IRS1 TOX OSBPL7 ZNF557 CTDSPL ATP7B GM2A VCAM1 CSPP1 TBC1D5 STAT6 ENOSF1 CD28 SNPH OSMR MS4A4A PDE9A PINK1 DCLRE1B STX2 SPACA3 OLFML2A ERMAP TANC1 ANKRD35 ITIH5 USP44 CD1B COLEC11 QKI ECHDC3 TMEM9 LPIN2 DCN FGFR2 ERLIN1 CXCL16 PARVA CCDC170 SLC3A1 FKBP5 CTSB EREG HAS1 CD19 RRP12 RET MAFF ZNF804A BEGAIN HLA-DQA1 PKD1 GSR TFCP2L1 TEX35 LRRTM2 PHLDA2 CARMIL1 CD55 UBE2R2 B3GALNT1 SLC20A1 RAB18 TMEM176A ITPRID2 YJU2B ACP3 CFHR1 SFTPD ELOVL6 RPS4Y1 HAS2 PCDHA7 BATF3 PPT1 COLGALT2 SEMA4C ATP9A HRK ERRFI1 BLM SEPTIN9 CSRP3 SLC16A4 LSMEM1 DISC1 ALAD PRSS12 SREBF1 ACOT4 HSD17B11 CMTM1 SEMA3C NPAS2 DCAF4L2 RGS9 HOXA7 EZR SCD5 SLC50A1 MARS2 INHBB PRSS3 IL23A DAAM2 TRPC1 IL5RA ARRDC4 MOGAT1 TRIB1 GSDMA CDS2 NLN FLT3 GKN1 SORCS2 NMRK2 PPARA ATOH8 MAK16 CMKLR1 DPPA2 NMT2 DMXL2 REEP1 HTRA1 SLC46A2 PLK3 ANO5 WDFY3 TMIGD2 SIRAL1 CCAR2 EPS8 DRD3 MYOF UMOD AKAP12 ZNF415 HHAT FAM117B SNX7 INHBE PCDH7 ANKRD28 TMTC1 RAB27A AFAP1 LIPA P2RX1 TMC8 MT2A TP53I3 CLCA4 OXCT2 PER3 PPARG LILRA3 STEAP3 WLS SMCHD1 ROCK1 SPATS2 MAN2B2 GPR34 MAP1B SERPINB2 SLC26A2 ZNF74 CDC50B SCARF1 TRNT1 KRTAP4-7 CENPL MYBPC3 DPPA4 LCE1F PRSS35 FAM171A1 ITGB1BP1 GPER1 LGALS12 CALHM2 APOLD1 PRPF40B VASH1 TTC12 BRD4 HP HYAL3 SMCO4 HIP1 PPP1R12A PON2 SPOCK3 BIRC7 POU3F1 ALDH8A1 ADCY8 DDX17 RABGAP1 DGKE RNF6 NOD2 ABCC9 KLHL34 BAALC RPRM FGD2 ABCB9 PNPLA8 CLEC5A SLIT2 ESM1 PDZK1IP1 TNKS NEBL BCAR1 ADK OSBPL10 CSRNP1 ACACB BTNL3 PPP1R17 NFATC2 ANKRD22 JAG2 DDIT4 PPIL6 PRLR KLHL23 DRD4 ATXN7 ACP5 LZTS1 SLC1A3 STK17B PEX11G DNAJC7 TRIM36 S100Z OSR2 RAB7B FHDC1 CD300C ADAMTS6 CD58 RGS16 KLHDC4 TSGA10 SNX4 MINAR1 HOMEZ RPGRIP1 IRAG1 AMIGO2 PAM IRF5 MSR1 HSD17B12 MBNL2 CLEC4C TNFSF11 NDUFS1 STAG3 XAGE2 PAXBP1 ERMN CDR2L IL6 TRAM1L1 PTGFR ARG1 APCDD1 AUTS2 CCL3 ENOPH1 MAPDA SHOC1 CEACAM6 ALOX5AP ANKRD55 ISOC1 TMC4 TAGLN APOD SPINK2 SRD5A3 F13A1 GJB6 MOV10L1 NPR3 LRRN1 CARD8 SYNM PHLDB2 AGO2 HLA-DQA2 PHF12 KCNJ12 MYCN CDC14A ARMCX5 SLC25A43 PERP ATAT1 PTGFRN ATP6V1C1 CD34 PEX3 ACVR2B CRLF3 SLC46A1 FAM13B HLA-G SFXN4 HBA2 TRPM6 SACK1D TMED6 ZC3H12C C3AR1 SLC22A16 BANK1 GNAT2 DNAH11 PSPH WDR43 ZCCHC3 ITLN1 FGD5 IGLL1 ZNF334 CHST3 IL10 IL3RA ARAP1 FOLR3 KLHL31 TMEM273 PLAAT3 TMEM147 C6orf163 ANKRD18B CDKN1C DEPDC7 HLA-DRB4 BRD8 TMEM176B AMPH CAT IL6ST HJURP ZUP1 EEF1AKMT3 COXFA4L2 ZNF266 DCP1B CARD19 ERO1A JMJD1C SLC22A13 C1S LAMB3 RIN2 STAB1 H2BC5 SCN4B DNAAF11 CDK14 RBBP5 GABBR2 KLKB1 CYP21A2 KLF3 ERFE TMX4 FCER1G CCDC146 CYP26B1 PELI1 BTNL9 BHLHE23 PPL IRX4 BAMBI OCLN ANGPTL4 CYP27A1 ACKR1 NTSR1 CDCA7 ZNF516 RNF144B BMPR1A RNASE6 SLC27A4 KRT5 ANKK1 ABHD12 SDK1 B3GLCT PLA2G4C NEMP1 NDN ZNF502 YPEL4 HAND2 ADGRE3 DEFB1 KYNU TSHZ2 TMEM121B RNASE1 ERICH1 CLCN5 PCDH11X TLDC2 SH3BGRL2 CERK SH3BP4 CD6 PLCL1 DPY19L3 IGFLR1 TPBG TMEM182 IHO1 AGR2 GSTM4 SLC25A4 SLC49A4 PRRG4 TDP2 CCR7 XKR3 SLC24A4 MYH13 TET1 IL17B BBS5 PCDHB10 OTUD6B DKK3 XRCC4 OVGP1 APBA2 WEE1 MACROD2 ABTB3 KIAA0319 DNAJA1 MRC1 MTRR NAMPT NECTIN2 MARVELD1 GZMA MAP3K7CL SMG6 FAM135B GPC3 PRKRA ZBTB14 TP53INP1 RAB20 GADD45G CLHC1 SPRY2 PCDHA9 USP31 SPATA12 GBP5 CCDC15 SIDT2 CNTNAP2 SLC31A1 PAN3 EMG1 CAMK2A ADARB2 HSD17B13 MIS18A CALHM6 OLIG2 GLCE ESAM TRIM23 CUBN HNRNPH1 CFD H1-6 ASH2L TGM3 CALHM3 CD36 SHCBP1 KCNG1 SLC47A1 TAP2 LCMT2 IRS2 TMEM63A CPD GHRL LNPEP SAP30 MBD2 NPDC1 MEGF8 MYOM2 PADI2 SCARB1 RASL10A HSD17B6 TOX2 DMRTC2 CYB5R2 FAN1 WDFY2 COL26A1 ADGRG1 OSBPL8 ATP1B3 ENTREP1 CCND1 RABEP1 CDC42EP3 STYXL1 NKX3-1 SLC28A3 CETN3 TAS2R10 MTUS1 CADM1 CIB3 SPESP1 SDC3 VMO1

Column: pcbi.1000671.s008.txt--KIAA0284_1
Genes (1063): DEFB1 SPX MAK CLEC11A CHST7 GSTT2 TREM1 TOX4 C9orf72 MPZL1 KCNMB4 PAPSS1 IQCE ZC2HC1C IRS1 TLDC2 TRIM36 ACCS SNED1 ADARB2 CARMIL1 BBS5 NDUFAF1 POLR2J CAV2 TMEM176A ACOT2 DRD4 CBR3 PLAAT3 TRIM59 TM4SF1 SDK1 PCDH7 PPM1B ASGR2 ABTB3 NPR3 ZNF471 SNTB2 CD28 CCND1 TBC1D5 FRMD6 TUBB6 CHGB REEP1 PSPH RAMP3 SLC28A3 CCDC170 CASP8 ANKMY2 TMEM45B SLC8A1 FAN1 PPT1 HOXB2 HLA-DRA COL26A1 MSRB2 KRT1 SNPH MEGF8 FGD5 CMKLR1 MGST1 NAAA ZCCHC24 GABBR2 XAGE2 RAD51C THAP5 LHX6 SBF1 CFH APOBEC2 KIR2DL2 TAGLN RAI14 CCR7 ARMC12 CAT CAPG ERAP1 VSIG4 JUP TPBG SH3BGRL2 KRT16 DNHD1 FAM20A KIAA0319 OTOR SCARB1 EBPL SANBR GSTT1 AGO2 PPP1R2 CDHR2 PEX11G INTS6 CXCR5 RNF144B HAUS4 SLC35D3 SHCBP1 KRT5 SMDT1 TGM3 ACSM5 DYNC2H1 NFXL1 COL4A1 COL4A3 MACROD2 TRIB1 CDC50B CRISPLD2 SRD5A3 KCNE3 NSUN2 SLC16A4 CCDC15 HPS1 MAP1B MYOF CIB3 THOC3 CFD PON2 GNAI3 CXCL16 CYP21A2 BTNL8 ROBO3 ITLN1 SCAPER STAG3 CR2 TTC39B OSBPL6 SEPTIN9 TBPL1 DISC1 SMCO4 TFCP2L1 GPR34 SLC12A7 ZNF236 TAS2R19 IL3RA OXCT2 POLI TBX3 COX7A2L PDHB HLA-DRB1 ANK3 REST LIMK2 DAGLB PHLDA1 PCDHA7 ERO1A LGALS2 HRNR CRYM H2AX WLS SLC46A2 DGKE OSR2 GMFB TRIP11 CNTNAP3 RGS16 ZNF239 DNAAF11 DDIAS PDK4 RIN2 PRDM5 XKR6 SFTPD NOL9 SLC25A29 JRK ACADSB NECTIN2 UBE2L6 BANK1 UROC1 CDS2 COL18A1 BMPR1A NLRP3 CAMKK2 IFIT3 PHLDA2 TEKT1 ESAM NUP58 DRD5 ENOPH1 SLC25A41 ADGRA2 TMEM147 P2RX1 ARL1 ZNF333 ASH2L DCLRE1B CHST13 C3AR1 ANGPTL4 BIRC7 GSDMA ECE2 DOCK3 TTC12 CENPK SCD5 MYADM H1-6 AMPH ZC3H12C PPFIBP2 MRPL39 SLC7A3 WHRN MUC1 WDR43 CLEC10A TSHZ2 USP31 IGFLR1 APBA2 HBEGF SNAP29 PHLDA3 IL31RA PRSS35 TMEM51 PPP1R1A CCL4 NDUFV3 TAP2 QDPR POMZP3 CALHM6 HLA-DQA1 IRF5 ST8SIA2 ROBO1 ADRB1 MAPT TNNT1 SKAP2 CD36 PCDHB10 ZFP57 ABCC4 NLRP2 WDFY3 TAFA1 UBE2O CPM CNTN1 KCNIP2 SLC6A2 DPY19L3 MYO5C NTSR1 PZP TSGA10 ITGB1BP1 FGF13 PRR29 IL18RAP ZNF334 IRS2 CDHR1 PRCD LZTS1 OCLN RAD51B SUMF1 NMT2 RAD52 LEPR LPL SP5 FAM3B APOBEC3C ADCY8 COLEC11 MASTL HSD11B1 VNN1 EPS8 WASF1 FXYD6 GHRL KLKB1 NFE2L3 LRRN1 SPP1 AMDHD1 HP HDGFL1 COG7 PM20D1 CCN2 EMG1 PLEKHB2 CHI3L2 SEMA4C ABTB2 MYLIP SAYSD1 IGLL1 CDC14A HTRA1 B3GLCT SPRY2 H2AC18 PTPRS PDZK1IP1 CD55 INSR CLDN12 S100A13 GRB10 ACP5 CLTCL1 SH3BP4 PCDH17 CRYZ AP4M1 RET ZNF83 CALHM3 HLA-G CD6 SH3PXD2B STX2 DDT MYOM2 PER3 GLCE PI3 ATOH8 TMEM273 DKK3 TUBB2A LNPEP RPRM ORM1 BAMBI HIPK3 TAFA2 C1S LRG1 PMP22 RFX2 LRP6 GADD45G PLA2G4C OSBPL10 LPCAT2 GIMAP1 CLEC12B HAS1 GSG1L HLX SNX22 HOXA3 CLHC1 PKNOX1 BHLHE23 CYP1B1 JMJD1C LDLR ACTA2 RHOXF2 HOXA4 HLA-DOA SCAMP5 ADISSP FMNL2 ZP3 LPIN2 ACAD10 ITGB3BP RNASE2 ACKR1 C1orf87 IRAG1 FOLR3 CARD8 FUT9 PTGR3 NXN ATAT1 NRG1 UBA52 ULBP2 AKAP12 ASNSD1 NAP1L3 ETV7 PTPRN2 PLB1 USP22 ST6GALNAC1 RNASE1 RRP12 CAPZA2 TMEM100 DOCK7 PPARG ZBTB11 CLEC12A OVGP1 SRXN1 SRSF6 SPATS2 FADS2 SLC1A3 RNPEP RASD1 ZNF516 DPPA4 MS4A4A KLF12 MUC19 DEFA1 FCGBP DDX17 CTNNA1 XCL1 CEP89 PRPF40B SHKBP1 HOXA7 DAAM2 BTNL3 ZNF649 FHDC1 PINK1 SLC29A1 COLEC12 VASH1 TRIB3 PRLR PPARA MAP3K7CL CTAG2 HMBOX1 SOCS4 PPP1R12A HIP1 MINAR1 TSPAN2 ARMC9 CD34 LRRC39 TBX21 NPDC1 RABEP1 HAND2 SIX6 HDAC9 HLA-DRB3 CARD14 GSTM3 USP36 ICOSLG FLT3 CADM1 LRRTM2 ATRIP ERAP2 ANKRD28 HEY1 FBXO28 ZNF66 HPCAL4 ZNF366 SPON2 ABCC9 CPNE2 MRPS18C SETD9 BBS2 NMRK2 TGFBI GP9 MARCO NAGK GSTM4 BCL11B INHBE NTN4 MAP3K19 NME4 PARVA TMX4 ARG1 MED11 STEAP3 SLC24A4 LSG1 LIPA MYCN PCGF3 DCAF4 KCNN4 MYCBPAP DMRTC2 CAVIN2 HLA-DRB4 MBNL2 MSR1 SPAG11B SMPD3 SPATA20 COL9A3 ZNF493 STK17B CGNL1 VPS29 C1orf50 CXCL5 PHC2 ATXN3 CD9 EEF1AKMT3 S100Z CDK5RAP2 CDK14 LIM2 FOS TMTC1 UBR7 DYNLT3 HTRA3 TYW2 CRISP3 LSMEM1 C2CD3 ERMN MOSMO H3C4 HPSE WDR93 LMF1 CD68 UNC5B CTDSPL RFNG MDGA1 GBP3 CDC42EP3 SLC47A1 STXBP1 PAM DDX3Y NT5E IL10 TENM4 PRSS12 AKAP9 PLPP2 RRBP1 UPK3A ORMDL1 NFATC2 CD83 COLGALT2 IL6 SLC26A2 ZNF514 PCDHGC5 TKTL1 SERINC2 PKD2L1 NDN KATNAL2 KIR3DL2 XKR3 MAN2B2 ABHD12 BOK SLC25A4 TRIO ZNF74 COL23A1 MT2A ZNF608 ACP3 GPM6B SYNPO CENPQ YJU2B SPACA3 S1PR3 MRC1 RBM42 NPM2 LAMB3 HOMEZ RPL38 RAB20 IFI16 SPESP1 SCN4B SACK1D GJA4 SDK2 ZCCHC2 RASL10A LDB2 TBC1D16 H2BC5 PTGFRN FGD2 PSAT1 KCNJ12 EDEM3 TMC4 SLC67A2 RPGRIP1 FBXL3 PMAIP1 GBP5 TEX35 NUDT2 DRD3 SIGLEC5 BEGAIN FGFR2 RPL35A PLCL1 CUBN GLYATL2 SERPINB2 DHX32 NEBL PPL SORCS2 ACER3 PFKFB1 MBD2 ADAT2 RBBP5 AMFR INSC PADI2 ATP7B NOD2 ZCCHC3 CES1 BRD8 SLC22A4 PMEL SVIL PATJ ZNF502 HOXB3 SPOCK3 COL3A1 RNFT2 STAT6 KCNAB1 TAS2R10 OLFML2A EFHB CLEC4D CELA1 MARCHF2 TMC8 TPCN2 DNAJC7 KIF13A GSR THEM4 ALDH16A1 SEMA4F SLC18A1 RIC3 NQO2 PFKP IL6ST EZR EREG RNF2 HRK DNAI2 CD19 MYEF2 KYNU ERMAP F13A1 CLCN5 OSMR RNASET2 FA2H CD72 TMEM121B LILRA5 POU2F1 TMEM63C NT5C3B GNG7 LILRA3 TANC1 PCDH11X ACVR2B LRRC23 SLC3A1 KLHL5 TRIM4 SPINK2 TCEA1 MYH11 EDNRB ARNT CHRNA7 CXCL10 GNAT2 AGR2 PRSS27 CTTN MAGEL2 POU3F1 APOLD1 ANGPT1 TNKS GEM SLC22A13 QRSL1 ABCB9 BEX4 CCDC146 ZNF266 OTUD6B ME1 ERFE HOXA2 MYH1 GPC3 UGGT2 PDE9A LGSN DCP1B WDFY2 CITED1 ATM DPPA2 SLC50A1 TREM2 METTL21A ECHDC3 MYH13 VMO1 PDX1 IL1RAP CARD19 NPTXR CHN1 CLEC4C SIRAL1 FKBP5 NPAS2 FAM135B CASQ1 LOC102724197 FAM167A EDN1 ANKRD22 HJURP GPR135 ACVRL1 MAPK1IP1L CCL3 ZNF462 CLCA4 ADK STYXL1 PLK2 PERP NOL10 CYP27A1 ANKRD35 LAIR2 USHBP1 ZNF205 GOLGA8A HPS6 IQSEC3 TRIM23 PAXBP1 IFI27 ASCL5 NMRK1 SNX7 EIF5A2 DQX1 DSEL PPP2R5A TRIM9 CCAR2 DEPDC7 SLC27A4 SLC25A43 TP53I3 GRHPR PEX3 SIGLEC12 FBN2 PDZD8 TGFB1 OLAH B3GALNT1 TMEM176B CASP5 GPR160 DCSTAMP TOX2 EMP1 EPPK1 FANK1 NRAP DLL4 BTNL9 LGALS12 HSD17B13 SLC31A1 SLC9A3 HLA-DQA2 CYB5R2 SYNM FCER1G SDC3 KRTAP4-7 SETD1A CEACAM6 LRRC37A ACOT4 CHST2 TIGD7 SPAG1 DNAH11 ODAD1 HPGD PAGE5 MATR3 SPATS1 ZNF503 KBTBD7 CERK RNASE6 GZMA ANO5 RFX7 GJB6 B3GALNT2 HAS2 BAALC ZNF566 CPLANE1 MRPL44 PILRB NLN YPEL4 ALAD FSCN3 RNF207 MUC20 PTGR2 CNTNAP2 CD300C VPREB1 KLHL23 AUTS2 KLHL31 WNT5A ACACB ZNF415 LCE3A RMND5A ZNF573 ATP9A VXN SHOC1 CDKN1C ZNF804A PITRM1 INHBB GJC2 FAM13B PIK3R3 DDIT4 ESM1 ZNF37A RAB1A GRB14 CLEC5A THNSL2 ZDHHC11 USP44 TIPRL KLHDC4 DAAM1 HBA1 ERICH1 PPM1H ALDH8A1 GNRHR ENC1 S100P IFT172 MAK16 GSTK1 MAGEA12 ANKK1 SLC46A1 PPP1R17 NT5C2 STAT3 HELZ PAQR4 EXT1 ZC2HC1A PAQR6 HYAL3 FAM171A1 SLIT2 CDR2L TMEM9 C6orf163 CYP26B1 RPH3A MAPDA MOGAT1 MYB NEGR1 SLC49A4 LYG1 TMEM182 PCDH8 FKBP7 PCDHA9 TNFSF11 DIPK1B ADAMTS6 OLIG2 SFRP5 PCLAF PTGDS EN1 CSRP3 KIF7 PDE1A FCRL3 PODN DDI2 TMEM121 GKN1 PRSS3 P2RX5 C1orf105 PFN2 DCN FEV DHX58 SNAP91 CHST3 USF1 WEE1 ATP23 SLC22A5 ELP2 PRDM8 CAPS KRT6A NTPCR PHTF1 WDR41 TRAM1L1 MPHOSPH6 VCAM1 APCDD1 BCAR1 ITIH5 CELSR2 OTUD7B TPGS2 ABCC5 CCKBR ZNF697 AOC2 SMG8 MGMT IRX4 MMP12 ELOVL6 RPL28 SORT1 VCL AK9 CAND2 SREBF1 BAIAP2 TMOD1 DFFB DSC1 CHURC1 DCAF4L2 GCNT2 TNFAIP6 GM2A TET1 SPATA6 RIPK4 STARD3 SCARA3 CMPK2 CLRN1 ARRDC4 IGHMBP2 NKX3-1 BPIFB3 BLTP3A CD1B OSBPL7 BLM TMED6 DENND2D PRMT2 SLC22A12 LRRC8C CTSB LCLAT1 LEPROT RAB7B SLC22A16 TOX SPATA12 XRCC1 UMOD KNSTRN DPF2 COL5A3 PTGFR PDGFB PCDHGA7 MTUS1 ZZEF1 GSN

Column: pcbi.1000671.s006.txt--ZNF449
Caption: as long time series with similar data points (shown as Supplementary Figures S1 and **S2**)  Inferred causal links in the fed blood Granger causal network.(0.01 MB TXT)  Click here for additional data file
Genes (323): ERCC5 CHCHD10 CWC27 IFI44 TYW3 NKAP AREG KLF9 IL6R CDKN1B MCM10 TOMM40L RCC1L RP9 RPL3 RRM2B ACAD9 ZNF34 NCKAP1L WDR82 NCAPG PFKL UPRT CTU2 RPS7 GALK1 RAET1E APEX2 MED13L KLHL9 TMED3 RSAD2 IGF1R MEST DEPDC1B IFNG TERF2IP TRIAP1 FAR2 DNAJC3 POLK POLR3C PPIG JMJD1C ESPL1 SERGEF SMARCB1 FBXO32 ACSL3 R3HCC1L TRIM5 NUDT9 HACD2 EIF3G STX2 PRMT2IP MEA1 RGS7 ABCB4 TNFSF10 TMSB4X SAMD9L KLHL2 RFX3 ERH STAT4 CAB39 PTPRC NT5E SOCS1 BACH1 AFF3 DDIT4 IQGAP1 CLEC12A KLHDC7B DNAJB6 HAPSTR1 GUCA1B BAZ2B CPS1 FAM133B PSTPIP2 RASSF4 POMZP3 IGLL1 TMEM59 AKAP13 MRPL27 ELF4 CAPZA2 SCYL3 EIF1AY TLR10 KLHL31 OSBPL7 NT5C3A PPM1B CHCHD4 RPL11 CDCA7 IKBKG TAB3 PHF21A HMGB3 TET3 CHMP1B CDC26 TRO HMGN5 HECA CSNK1A1 CXorf38 TRIP13 RSRC2 TLE4 SECTM1 FRYL PHF11 IFI6 SORL1 DCAF1 LRATD2 MPG KIF11 AKAP8 DPH1 TRIM24 PPP3CA RHOQ CHAF1B CES2 ACO2 PARP12 ANO7 MS4A4A RNF144B IFI44L NTMT1 EVI2B NOP9 SPAG5 CEACAM8 SON NOA1 RBMS1 KDM2A HELLS SOHLH2 C5orf34 TYMS DPY19L3 EML2 DPM1 SH3TC1 SAP30 GSS ZNF449 NFE2L2 RIOK1 GPN1 RAB7A HMMR SMN2 IFI35 AURKA CREB1 SSX5 SIM2 CDC45 PSAP PARP9 RRM2 RPN2 NUSAP1 TNFRSF1B C5AR1 IRF9 LRRK2 BAZ1A MRPL13 UPF1 GBP5 UBE2C SLC22A23 WDHD1 IFIT1 APTX PLCG1 SOX10 ZC3HAV1 LRRFIP1 USP42 ZNF75D LTB PRELID3B MTM1 CCNP WDR26 RPGR SPATA13 CD72 FCRL1 CTSG TP53BP2 MCAT TMOD3 RCC2 DTWD1 LYSMD4 ARRDC3 ADAM22 PCMTD1 DEGS1 POGLUT3 POC1A CCDC69 ACSM2A LENG1 GBE1 SEMA6A NUB1 TMEM150A CMTR1 PTCD1 PURA CCNB2 KIFC1 BCL2L15 H2AZ1 C20orf141 SERPING1 IFIT5 ATRIP RPAIN ISG15 TTC31 MTHFS SERTAD2 TALDO1 CREBBP RBPJ SLC20A2 BECN1 UBE2L6 VSTM2B DEFA3 PER1 HLCS HAT1 NR2C2 CUL1 RBM42 TTYH2 MRPS25 CKAP2L EXD2 ORC6 MIB1 ZNF830 PEA15 DEFA1 CDCA3 RASSF5 TICRR COPZ1 CCNE2 NOD1 OTOGL ID2 ASNS UBE2W RALBP1 MAP4K4 MTA1 LAIR2 DCP2 SCAF11 TATDN2 BATF2 ZNF658 PAN3 RAB11FIP2 IFT56 ECPAS HAX1 HNRNPC RANBP3 CENPA MAP3K5 LIG3 TPPP3 RNF141 GCM2 NAGA PHB1 KLF13 TNFRSF17 MYH11 DNPH1 SLC12A6 BCL11A PPHLN1 CEACAM7 GALNT11 NCOA7 MOV10 DDX28 WASHC4 C19orf47 CEP55 B2M AMD1 TRIP11 MAN1A1 ACAP2 HID1 TAOK1 BICRAL TOPBP1 GINS2 FKBP5 MYCBP2

Column: pcbi.1000671.s006.txt--SLC22A23
Genes (826): RBM25 RCE1 FCN2 PCDH1 MBNL3 TAX1BP1 BNIP3L IQCC SMAD3 RIGI CTNS CUX1 CCNQ TGOLN2 DMAP1 XPO6 SIDT2 CREB3L2 CDCA5 MARCHF9 MANSC1 SMN2 PRIM2 LPCAT2 KIT TNRC6B MRPS2 H3-3A MTMR3 GAB2 TJP2 KRT25 CD14 RAB11FIP1 MIMS2 SZRD1 TM9SF2 SLC22A15 BRIX1 ZNF285 AURKB CCDC92 PXMP2 ROPN1L COX10 CDCA7 HYAL3 PTPRC CHMP5 GPRC5C CRY2 FBXO32 CLEC12B GADD45G CRISPLD2 TNFSF10 TMEM87A ZNF57 PWWP2A CKAP2L HYCC2 POLRMT RIOX1 LAIR2 PODNL1 NKX6-2 GZMK PDRG1 HLCS TRAFD1 TGM1 NUP98 KIF4A DBNDD2 PCYT2 RGS18 TYMP PKMYT1 CEACAM7 RABEP2 MYO1E AGTPBP1 SNRPA TTYH2 TEX10 GIMAP4 TRIM22 PSAP EHMT2 PHLDB1 PHB1 C5AR1 A2ML1 PTPN23 RAMP3 UBE2T POLA1 NPL CRTAP MAP3K3 UBE2W CES2 TMEM51 MGAM PI3 CD86 CAD PPARA ZP3 PCYT1A SLC26A8 PNMA5 CEP63 POC1A BLVRA PSME1 PPP3CA ZNF322 COMMD7 UTP18 ACSL1 NADSYN1 DCANP1 DDRGK1 PRDM2 PPP3CC DRG2 EIPR1 NIN FAR2 TNFSF13B CREB1 TLR1 SIT1 ADAMTSL1 EIF4B CXorf38 TBX21 KIFC1 MMP9 RTEL1 GTSE1 CENPA IL4I1 NDUFAF2 CKAP4 PSTPIP2 TC2N GSX2 SORD ESPL1 AKAP5 SCMH1 SOCS1 ZKSCAN3 UBE2L6 HIRIP3 FGFR1 ASPM CDK10 CEP89 CSNK1A1 MADD FLT4 RORC KNL1 TOR3A PEA15 NEK10 SMAP2 GADD45A NCOA7 PHF11 AOAH DUSP2 IL1R2 MTG2 TMEM42 RPAP1 CLSTN1 SLC25A29 LILRA3 SMG6 RBAK LZTR1 C12orf57 ZNF658 ZNF219 ABCA3 DGCR8 SMCHD1 MYCL HSBP1 GP1BB AURKA MTA3 NPDC1 NAP1L1 ZNHIT6 GTF2A1 DYRK4 CCDC106 MRPL24 E2F7 CDK18 INPP5J FNTB FOXP1 DDB2 FIP1L1 MME MTRES1 SKAP2 NPTXR PTGES2 CDCA3 AFF3 SLC38A2 SETD3 CHMP4A AZU1 USP10 CD79B EBP TUBG1 CLEC4E RAB31 NPR1 CHURC1 WDR62 ZNF260 SORL1 BPTF ADI1 MYOZ2 ARHGEF10L HAGHL PFAS CD79A ELAPOR1 CCND3 ADAR VCPIP1 CCDC24 ANKS1A KIF20A CEP55 NPTN FAM120A IL1R1 RABGGTA JAM3 KLHL2 LSMEM1 YAE1 SIRAL1 ATIC COL17A1 ATF3 PAX3 RPS14 TNFRSF1B RESF1 CHST11 PTCD1 IGF1R PDE3B RUSC1 PHC2 FKBP1B ITFG2 OAS2 MCM5 LIG3 RAB6B BATF2 SNRNP25 NUCKS1 NPRL3 SAMD9L C1orf216 HEBP1 MBOAT7 CDKN1C KRTAP13-4 RBM19 CYP3A4 PURA FPR2 FBP1 STX3 TCEAL4 RERE NEIL2 C1orf115 GRK3 ARG1 ZCCHC17 COMTD1 CLEC4D RPN2 KLHL25 CCNP DAAM2 RTL10 RANBP1 GRIN2D HECW2 TIMELESS AGA DPP3 STK38L DRAP1 RBM47 FUT4 KIAA1755 OGFRL1 HLA-DPB1 GABPB2 PLXNC1 NEK6 CELSR3 DDX24 NUP188 SLC39A13 ADAM19 RIN1 LPGAT1 SPECC1 SEMA4D RNGTT RPP38 CA11 C1orf52 CEACAM6 DHX37 SSH2 RAD23A MRPL38 HEATR1 CEACAM8 WDR76 DEFA3 BDH1 DCPS RAP2C SLC38A1 AKR1A1 LYN PXMP4 GSTZ1 CKLF MUSK KCNH7 INSIG1 ADCK1 SLC39A4 MAP1LC3B RHOC NCAPG CENPE ZNF668 ST6GAL1 FBXO31 MED27 CBL TRIP13 PPRC1 CR1 APOL1 PFKFB2 TNFRSF8 SOHLH2 MS4A4A DPY19L1 HDHD3 MAX FGFRL1 SLC46A2 FKBP5 NTPCR OSBPL7 CD300E TMCO4 GATB IFI6 RFLNB RFTN1 GPR68 RBP7 FANCF SLC35A4 WWOX STAT2 RBFA EDC3 REXO4 TXNDC5 SYT7 TARS2 FAM8A1 MYL6B PTP4A1 AGFG1 SECTM1 OXSM ZNF133 IGF2R RAPGEF2 PLEKHO1 UBA5 MRPL1 PIAS3 LRRC58 RPS17 ELANE PITPNA ADA IL13RA1 FASN MRPL52 WIZ DIP2B LRRC56 ARPC5L IGSF8 CD96 ATRIP LYSMD2 GTF3C3 CEP19 PKN2 RELL1 PLSCR1 TRAF2 MRPS18A OIP5 EXO1 FSHB CTTNBP2NL RSAD2 NCR3 KCNN4 RASA2 TP53INP2 ERCC5 PUM3 ZNF37A DNAJB12 MAP2K3 DELE1 FZD2 CMPK2 METTL16 TYSND1 IL7R NAMPT IL23A MCEMP1 PHIP PASK TRIM32 SLC2A3 SLC38A12 PALM2AKAP2 CGAS IVNS1ABP PIP4P2 TMEM25 RPS26 SCARB1 ADISSP IFIT3 PFKFB4 ACCS HP DXO SIPA1L3 SLCO4A1 SNUPN POP5 DDX60 TPST1 TRO MIPEP DNAJC18 KIF21A DAZAP1 SLC2A6 HACD2 NMRAL1 TPPP3 PRLH ZNF557 HIVEP3 STK17B CCDC88C RPL39L LRRC8B BAZ1B DDX50 THEM6 FBXO10 SEMA4A COL4A5 TRAK2 RP9 PSMA6 TMEM121B SLC12A7 TLR2 SETBP1 GLB1L PVR WWC3 CD81 STK39 GTF2H2 FARSA RNASE1 PORCN ZNF343 NT5E KCNK13 MVK GIPC1 ZNF618 ERAP1 GRAMD1C IL32 DAPP1 ULK1 COPS3 CD55 ABCB4 ZNF263 USP18 FBXO38 ARL3 CHI3L1 BIRC3 TSEN15 DDR1 WDR75 WDR18 NOLC1 CRAT IL1RAP FTO RASSF4 C19orf25 MPZL3 PPP1R3D B4GALT2 BCS1L VMP1 NFIC B4GALT3 EZR POLD2 CYB5A LRRC23 CSTPP1 SACK1D EVI2B BHLHE23 FAM20C IFT56 RSPH9 TPX2 SNPH CREB5 LCN12 CDK16 RBM15B THOC3 SPAG5 ANKMY1 CD248 NDUFS1 ROGDI POMGNT1 HAL TNIK CCNE2 LURAP1L RHOBTB2 ASNSD1 MYOF ACP3 HDAC5 VAV2 BOLA3 DCAF4 PHF19 TBC1D13 NUBP2 SLC38A5 LAG3 FXR1 PSENEN MCM3 PML MORC2 ZNF777 UBE2L3 CCDC18 KIAA0319L LRRK2 MAP3K4 IMPA2 PYGL FYB1 TOR2A ATP6V1G1 CASP4 RPUSD1 REPS2 UCK2 KCNH2 FKBP9 ARHGAP10 FAM222B HEXIM1 KIF2C SLC6A16 ANPEP ALG8 PCNX1 PDK1 FASTKD4 SPRYD3 CCR5 LMNB2 ADCY2 RRP8 ABI3 MYCBP2 CDC20 DENND2B FUT3 PSMB2 PLEKHJ1 ADGRD1 NBN APEH UBE2C XAF1 AMDHD1 TSPAN4 PTPN13 KIF18A USP15 TYW3 HES4 CLTCL1 TP53I13 ZNF653 WNT8B CCDC149 FAM174A CHST10 RRP12 CCS KIF11 U2AF1L4 MAPK14 MAP4K4 STARD7 ALDOC ABHD11 KDM4B RNF214 SERPINB6 AP3M2 LRFN4 P2RY6 SFXN4 PTPRO NUMB BBS5 PLEKHG2 CNIH4 PILRA PPM1F REEP4 TMEM8B CYRIA METRN COQ10A GINS2 MTARC1 RALGPS2 OAZ1 SETD1A CYRIB GLMP CENPF TBL1X EPS8 ERLIN2 FOXRED2 LAMP2 BMX PRPF31 HSFX1 BACE1 CD180 PTEN BYSL EIF3L OBSL1 DNMT1 RPUSD2 NOP56 CIT KIF15 TANK CWC15 STOX2 DDX47 RTN1 GHRL CPAP MRAS H2AZ2 TRIM5 CYB5B RNF207 ILRUN TPRN SH3BP1 PCBP4 CRISP3 SLC5A6 GTPBP4 EIF2B5 TMSB4X UTP25 DEPDC1B DAB2 SIPA1L2 IDS SPC24 GRB10 NF2 LETM2 MEST PLAAT2 NUDT9 CAPNS2 ASPH FOXH1 ADD2 NAT10 EDEM1 SP110 NR4A1 MRPS18B TMEM63C ASGR2 HIP1R ABHD14B LTB FAAP20 CSGALNACT2 ACD GIMAP5 POLR2H OLAH TCTN3 PIH1D1 RNF126 CD40LG TRMU TFDP3 PGLYRP1 RPL4 SLC37A4 FBXO6 RNF13 BAHD1 MPHOSPH10 TICRR SOD1 NT5C3A ABHD5 DRC8 HPCAL4 HPDL PATZ1 CORO1C TSPAN33 RANGRF PTDSS2 ZBTB24 ANKRD13B DTYMK SUSD6 SELENON IDH2 OASL PTCRA ACOT2 ABI2 CACUL1 SLAMF7 IFI44L POLR3E CWC27 SLC39A3 GPR155 KPLCE PTPN7 ST7 ZBTB45 H1-2 TFAP2A ABTB1 STIL TAOK1 PITPNB GNGT2 ANGEL1 MRPL35 THOP1
